Gene lists read by software from the paper's tables and supplementary files (Rummagene). Names were converted to human gene symbols, whatever the organism studied; row order is not kept.

Genes (6): PGBD2, KRT1, CFAP97D2, HEPHL1, TAOK1, CNTN5
Column: 41587_2021_1009_MOESM3_ESM.xlsx-total-Unnamed_1
Caption: with a non-U nucleotide and investigated the indel frequencies at an endogenous target (target **1**)  Target information used in indel efficiency tests

Paper: PMC8763643
